Source: Rummagene, which extracts columns of genes from supplementary tables. Genes are given as human symbols even where the study used another organism, and not in the table's order.

Genes (9): FGF9, AKT2, EGFR, PPP2R1B, DLC1, PIK3R3, ATXN1, SMG1, IL7
Column: 41419_2019_2060_MOESM2_ESM.docx-0-Gene
Caption: To search for molecular processes underlying miR-**1**  Supplementary Table 1

Paper: PMC6817863
